Source: Rummagene, which extracts columns of genes from supplementary tables. Genes are given as human symbols even where the study used another organism, and not in the table's order.

Genes (412): ELAVL1, PLAU, ABCB1, MDM2, SLC5A4, CA3, ADA, FNTB, MMP13, KLK2, TDP1, APH1A, HTR2B, STAT1, FNTA, RET, SMYD2, RAF1, PDE2A, DAPK1, AKT1, DUSP3, HSD17B2, RPS6KA5, MAPK14, HSD17B14, CXCR1, CD38, MMP3, TTR, BACE2, CHRM2, GAPDH, AGTR1, NR1I2, ADORA3, MAP2K1, PGF, DYRK1A, HSP90AB1, EIF4A1, PTGER3, EPHX2, ADORA2B, HPSE, DHODH, IL2, SSTR5, PTGER4, MAOA, MMP1, TNKS, ESR2, ESRRA, MPI, NFKB1, BMP4, PTGS1, NCSTN, SLC28A2, PTAFR, FUCA1, F3, PLK1, CENPE, CA2, LGALS7, APP, OGA, HSP90AA1, TLR9, APH1B, PTK2, CCR1, TERT, EZR, GABRA3, ROCK2, TNF, HSD11B1, IMPDH1, PRKCB, CSF1R, PIK3CG, MAPK1, PDE10A, MTOR, EGLN1, CA6, ALPL, MMP12, BRAF, BCHE, ABL1, PTGER1, ADORA1, CHRM3, SSTR3, SYK, GABRB3, MMP9, CDK3, FLT3, XPO1, PPARA, P2RX3, CHEK1, SIGMAR1, NTRK1, AKR1C3, CYP1A2, PYGL, PTPN2, IGFBP3, FEN1, GRM5, KLK1, CBR1, CA14, HNF4A, MPO, CCNE1, GPR35, CA7, AOC3, TBXAS1, EGFR, C5AR1, CYP1B1, HMGCR, CTSV, GRM2, CDK4, RHOA, OXTR, SORD, BCL2, CCNB3, INSR, CYP2C9, CDK6, CSNK2A1, MET, ALOX15, SHBG, LDHA, ALK, DYRK1B, SLC5A2, EIF4H, PARP2, ABCB4, ALDH2, HK2, NAMPT, AHR, PPM1B, SLC6A2, PRKCE, KDR, PIK3R1, LIMK2, AKR1A1, SSTR2, PFKFB3, MAP3K7, F2, SSTR4, CLK2, KDM4E, LGALS9B, MPG, GSK3B, LYPLA1, ALOX5, ARG1, HDAC7, ACHE, AURKA, MME, DNM1, SRD5A1, ADK, POLK, F2R, PIM3, PSEN2, PLA2G7, LGALS3, CTSK, ABCB5, PPM1N, NUAK1, SCN9A, AVPR2, GABRA1, PDE7A, ABCC1, VCP, MAP3K9, PIK3CA, AXL, EPHX1, CCNA1, PLA2G5, CA5A, AURKB, ESR1, PSEN1, LYPLA2, FAP, OPRM1, ALOX12, HSP90B1, MAPK11, CA1, CCR4, CA5B, EDNRA, FFAR1, PTGER2, PIK3CD, SLC6A3, ERCC5, NEK6, HK1, PDPK1, CTSS, PER2, CCNB2, PRKDC, PIK3CB, SSTR1, PPM1A, CLK1, MMP7, HSD17B1, PIM1, FUT4, PON1, CYP19A1, NR3C2, DNMT1, ST3GAL3, PSENEN, PABPC1, FBP1, PLG, SIRT2, CHRM1, MIF, HDAC9, CYP3A4, NEK2, AKR1C1, CHRNA7, NQO2, IDH1, PREP, PDE9A, FASN, MMP8, CCNB1, ADORA2A, LGALS9C, NMUR2, PRKCG, FDFT1, SCN5A, HRAS, MAPT, CCNA2, MGAM, HCK, GBA1, FUT7, WEE1, OPRD1, AKR1B1, SLC28A3, MYLK, CDK1, ADRA2A, CFD, MAOB, SELP, CDK2, AVPR1A, CA4, MMP2, ADCY5, GCGR, HSPA8, HSPA5, GABRA5, PRKCA, RPS6KA3, EPHA2, NAE1, GRK6, LCK, TAAR1, PI4KB, CES2, TYR, AKR1C2, SLC29A1, OPRK1, VEGFA, TAS2R31, SQLE, TNKS2, RXRA, BTK, MMP14, KIT, GUSB, SLC5A1, APEX1, IGF1R, CES1, EPHB4, DRD2, CASP3, METAP2, CDK5R1, ADRB2, LRRK2, ADRA2C, ABCG2, CYP51A1, CALM1, PTGES, PLA2G2A, POLB, FGF2, FCER2, FGFR1, ITK, P2RX7, HTR2A, EP300, CLK4, SLC6A4, CNR1, HTR7, STS, SLC22A12, XDH, CNR2, SRC, NOX4, PDE4D, YWHAG, F10, GABRA2, GLO1, ESRRB, PPARG, EIF2AK3, PKN1, WNT3A, CYP1A1, FGF1, PTGS2, SERPINE1, BRS3, AKR1C4, PTPRS, MAP4K4, CA9, CASP7, ADAM17, AKR1B10, ST6GAL1, PRKCH, ADRB1, AMY1A, TOP2A, ERN1, PARP1, BACE1, BCL2L1, CXCR2, CFTR, MCL1, TOP1, ODC1, CAMK2B, CTSL, PTPN1, DRD4, MGMT, PLA2G1B, NOS2, ABCB11, DGAT1, LNPEP, CDK5, ALPG, GPR84, FLT1, MAPK8, CA13, PRKCD, LGALS9, HTR2C, GABRG2, HDAC5, CA12, PIM2, PLA2G10
Column: ms9-86-172-s001.xlsx-Table_S2-Unnamed_2
Caption: SUPPLEMENTARY MATERIAL

Genes (403): GPR35, YWHAG, DYRK1A, CLK2, ADRA2A, PLA2G5, MMP8, MGMT, MGAM, FEN1, LYPLA2, LGALS7, PDE7A, MAPK11, ESR2, IMPDH1, CCR4, PIM3, ADA, NR1I2, DHODH, CDK2, PIK3CG, CDK3, CES2, AHR, CSF1R, ALPL, MAP4K4, ADORA2A, C5AR1, HSPA8, CYP51A1, MAPK14, WEE1, CTSS, CAMK2B, CYP1A2, SRC, TAS2R31, AXL, ADORA1, PSEN2, CYP1B1, DNM1, NEK2, SSTR3, OPRK1, HMGCR, ADRB2, PIM1, CNR1, ABCB5, ALOX12, GBA1, ADORA2B, SLC5A4, LGALS9B, NAMPT, MMP13, CASP3, EPHX1, AKR1C1, CDK6, BRS3, TLR9, HNF4A, CA13, HK1, MMP14, CYP2C9, RXRA, SRD5A1, FLT1, PRKDC, CTSL, SYK, HDAC9, DRD4, GSK3B, TDP1, F2R, PLA2G1B, CD38, ESRRB, TYR, ABL1, PRKCH, SSTR4, HSD11B1, APP, CA9, ABCB11, PLA2G10, SSTR2, FGF1, TERT, ADRA2C, P2RX3, PIK3CA, F2, STS, MDM2, HRAS, SLC22A12, MMP2, TAAR1, LGALS3, SLC28A3, AKR1C2, BCL2, INSR, PTGS2, FNTB, PTGER3, AKR1B1, EIF4H, OPRD1, PLK1, XPO1, SERPINE1, PARP1, SLC28A2, FDFT1, VCP, SELP, SSTR1, LDHA, SSTR5, PIM2, MAPT, MAOB, BCL2L1, PTGER1, PPM1B, FUT7, AVPR2, FUCA1, FAP, NOX4, SIRT2, SMYD2, WNT3A, PON1, CNR2, CSNK2A1, PFKFB3, GRM5, PLAU, CCNA2, MYLK, IDH1, CCNB3, MAOA, CXCR1, AGTR1, CA4, CA14, MAPK1, RHOA, MAP2K1, ADRB1, STAT1, PI4KB, TNF, MPO, AOC3, PDE9A, CFTR, DUSP3, CLK4, BTK, MET, MME, CA12, NTRK1, FUT4, ABCC1, HSD17B14, ST3GAL3, POLB, KLK1, SLC6A4, ADCY5, CENPE, MTOR, KLK2, HTR2A, RPS6KA3, BACE1, GABRA1, TOP2A, AURKA, FGF2, TBXAS1, MAP3K7, SLC6A2, NFKB1, PDE10A, CA7, APH1B, PPM1A, HDAC7, HSP90AA1, ALDH2, EPHB4, EGFR, SLC6A3, BCHE, AURKB, PTK2, HCK, EGLN1, HPSE, ALK, HSD17B2, GUSB, PTGER2, MPG, PTGS1, CDK5, PIK3R1, RAF1, PDE2A, CA1, NAE1, CCNB2, FCER2, ELAVL1, DGAT1, ROCK2, AVPR1A, CDK4, CHEK1, NR3C2, TNKS, PTAFR, HTR2C, ALPG, SLC29A1, HTR2B, PRKCD, KDM4E, GLO1, PTGES, GAPDH, SORD, LCK, DRD2, NOS2, GRM2, GRK6, MMP9, SIGMAR1, CYP1A1, SQLE, BACE2, CA5A, ESR1, CA6, CHRM1, MCL1, CYP3A4, LGALS9C, ABCG2, ADAM17, EIF2AK3, CDK1, ITK, ALOX5, MMP1, RPS6KA5, FLT3, AKR1A1, PER2, GABRG2, F10, ERN1, MPI, CA5B, HSD17B1, PTPRS, NQO2, SCN9A, PDPK1, PGF, DAPK1, PIK3CD, HSP90AB1, SCN5A, GABRB3, PLA2G2A, GCGR, CA2, CYP19A1, RET, PTPN2, AKT1, F3, ACHE, CTSK, PRKCE, NMUR2, ALOX15, XDH, PPARA, FFAR1, PIK3CB, CES1, PRKCA, IL2, PPARG, IGF1R, ARG1, PTPN1, AKR1C4, EPHA2, OGA, NEK6, PRKCB, EPHX2, LNPEP, PPM1N, PDE4D, PTGER4, GABRA5, IGFBP3, FGFR1, PARP2, OPRM1, DNMT1, TOP1, MAPK8, EDNRA, CLK1, EZR, CTSV, APEX1, ST6GAL1, PREP, MMP3, HDAC5, NUAK1, MIF, MMP7, EIF4A1, SLC5A1, PRKCG, FBP1, EP300, CBR1, ABCB1, CHRM3, LGALS9, SLC5A2, PABPC1, MAP3K9, PSEN1, AMY1A, LYPLA1, DYRK1B, CCR1, VEGFA, PLG, TTR, POLK, PKN1, LIMK2, HK2, CA3, GABRA2, FASN, ADK, SHBG, MMP12, PLA2G7, CALM1, BMP4, CXCR2, AKR1B10, ESRRA, ODC1, KDR, LRRK2, KIT, GPR84, OXTR, HTR7, CASP7, ERCC5, PYGL, METAP2, AKR1C3, HSP90B1, CHRNA7, CFD, P2RX7, BRAF, TNKS2, CHRM2, HSPA5, ABCB4, ADORA3
Column: ms9-86-172-s001.xlsx-Table_S3-Table_S3_412_targets_of_bioactive_compounds
Caption: SUPPLEMENTARY MATERIAL

Genes (1061): NRXN1, HIF1A, DLG4, SP1, SLC12A6, PEX12, PMM2, OPRD1, TREM2, USP9X, ALPP, SPTAN1, C4B, KCNJ10, ALOX5, PCDH15, VIM, CRLF1, SMC1A, NRGN, IFNB1, HSPD1, MT-CO1, CXCL12, EHMT1, ATXN7, MTR, REN, SOX9, PRKN, CHRNA4, INPP5E, H2AC18, USH2A, MKS1, GABRA5, MAPK1, CC2D2A, BAZ1B, DLG3, HLA-DRA, PTPN11, NFIX, SPP1, EP300, GH1, CD79A, CASR, GLI3, SERPINA3, PNOC, TSHR, AVPR1A, HMOX1, MED12, MAGEL2, PRL, CASP1, FKBP4, HTR2C, IL6, SGCE, VIP, LRP2, NALCN, AGTR2, AIRE, SLC26A4, WHRN, NOS2, DKC1, CIITA, DMD, DTNBP1, HLA-A, ADRA1A, IRF1, ASPM, COG2, NR5A1, POLG, EDNRA, IL18, MYH6, GAPDH, DLL1, TGFBR2, IQSEC2, CRHBP, GAL, GHR, FKRP, IL13, TRAPPC9, HRAS, TGIF1, TRPV1, HDAC8, EZR, HSPB1, SLC25A4, TBP, SMARCB1, GSR, ACTB, HDC, KCNJ5, FBN1, IL1RN, TUBB, COL9A2, ATXN1, LIMK1, TBC1D24, BCS1L, CD38, PLEC, RPL11, BBS1, GABRD, DEAF1, SEMA3E, AFG3L2, RRM2B, HTR1B, SELE, SERPINA1, SMARCA2, DBH, TYR, POU1F1, TAF1, DSCAM, ABL1, ZEB2, NOS3, TPH2, CACNB2, CC2D1A, CD27, GATA6, DHCR7, KRT14, PIGN, POLG2, GRM5, IGF1R, TBX1, SRC, FAS, IL1A, MYC, SELL, IGF2R, PRKCG, EDAR, FMO3, PICK1, NOG, GPX1, CHAT, IL1B, CHGA, APOA1, SYNGAP1, GCG, REST, CR2, KDM6B, RPGRIP1L, TTN, DLG1, SCN4A, SERPINA7, KRAS, KCNQ2, EYA1, CP, CHRND, MLXIPL, PLA2G2A, GRIA1, ARSA, EDN1, BMPR1A, SELP, CALR, LCN2, HCRTR1, GNPTAB, DVL3, CSNK1E, NR4A2, ERBB2, GLI2, TIMP1, WASHC5, IFT88, RAPSN, KDM6A, PRKCA, PMS2, CYP3A4, CXCL8, IGFBP3, RAF1, TMPO, SYN2, ITGAM, ATRX, ENPP1, RASA1, SURF1, COL11A1, HTR1D, HFE, KCNJ11, GABRB3, SLC6A4, ADAMTSL1, IGF1, TNF, DGUOK, SETBP1, PRDM16, DCX, CEP290, COL3A1, PER3, ADGRV1, SETD2, GDNF, CHMP2B, SERPINA6, GALNS, CYCS, GRM1, WDR45, EGF, TET2, AGT, RPS19, IL6R, APOB, CACNA1H, RAB39B, F3, RPGR, ATP13A2, EPCAM, BMP6, NRAS, IL4, NEB, PAH, HSPG2, SLC5A7, GLB1, CHD7, MC4R, GAD1, SYP, SCN1B, FN1, PDLIM5, TTR, DCTN1, NDUFV2, DISP1, NR3C1, LOX, ARVCF, GAST, SMPD1, CYP19A1, PTPN22, LMNA, NEU1, SCN5A, GABRB2, ANK3, GHRL, HSP90B1, NEFL, TIMP2, ARX, IDUA, PDE4B, RORA, CYP2C9, STAT3, IL1R1, ACTA1, MC2R, EZH2, CNTNAP2, SHANK3, VEGFA, IL5, PIEZO2, NLGN4X, HUWE1, TP53, SLC6A1, HTR6, CHI3L1, TG, CDKL5, PLCB1, KMT2B, TFAP2B, NTRK1, VPS13B, HTR3B, CCND2, CDC42, BMP2, FAN1, CLN3, HDAC4, NIPBL, ERF, P2RX7, PHGDH, SRD5A3, KDM5C, CASP8, MPO, TCF4, EPRS1, IL17A, NEK1, ADH1C, VCP, NPR2, MMP7, CCL4, PDE5A, CCR6, PCNT, GRIP1, CYP2E1, TWNK, UBE3A, CNTF, MAP2, OPN4, DYNC2H1, TLR3, ATXN2, GHRH, CXCR3, SLC18A2, NKX2-5, MSH2, HLA-DQB1, COL4A1, GABRA1, TLR2, LEPR, TARDBP, CRHR1, GRM7, SMARCE1, PEX5, CTNNB1, IRAK1, SCN1A, GRIK2, CACNA1A, TNNT2, NTF3, PKD1, FLNB, MT-CO2, NKX2-1, BMP4, GDI1, COQ2, VCAN, IL1RAPL1, OFD1, TERT, TBX5, FADS1, CNR2, IL2RA, CBS, TRPS1, CDH23, MAPK10, ANKK1, PLP1, IRF6, PARP1, RYR1, LIG4, OTX2, FGF8, TFRC, FKBP5, PNKP, NTS, PEX13, EFEMP1, PEX1, SLC6A15, GRIK1, GRIN1, AGER, ITPR1, HCRT, TGFA, HESX1, MED13L, GRM3, HTR1A, IGFBP2, NTRK2, FAAH, ACTC1, FTO, COL6A1, LAMP2, CNR1, LEP, GGT1, CXCL10, PCDH19, ADH1B, RAD50, HDAC9, NPY, SNAP29, HOMER1, CHRNA7, LTA, FGF23, COL1A2, CHRNA1, HP, THBS1, PPARA, MT-ND1, VCAM1, RB1, CALB1, XPA, XRCC6, ERCC2, IL1RAPL2, OXTR, PDE11A, ANXA5, SMAD4, CACNA1C, SNCA, CYP11B1, GPHN, KCNT1, SLC26A2, GJA1, PEX26, CLCN1, PEX2, PRMT7, ITIH4, F2, CD40, TRRAP, NR1H4, MEF2C, KISS1, PTGS2, LMNB1, PIGQ, CDKN1C, BLK, GSK3B, HELLS, ABCB1, BAX, KCNJ2, ACHE, CASP9, IL7, ESR1, NPPB, TWIST1, CLOCK, CREBBP, IGFBP1, PECAM1, ATN1, FLI1, ABCA4, PDE4D, TNFSF11, DPP4, ATP7B, GRID2, SCN9A, OXT, CYP11A1, HTR7, BCL2A1, CYP17A1, ACP1, ALDH2, SLC6A3, CCL5, NDUFS4, PTHLH, GPC3, S100B, ITGAL, ACAN, EGFR, WDPCP, MSH6, IDO1, PQBP1, ETS1, LRP8, MT-ND5, DRD2, MRE11, CAPN3, KMT2D, BRAF, TYMP, PDE4A, NLGN1, SCT, GJB6, POLR3A, TMEM106B, JAK2, IMPA1, CRHR2, ADORA1, DAO, TSPO, EDA, RAI1, SOD1, SMARCC2, MAPK3, GRIN2B, ELANE, CD8A, RAD21, NAA10, SOX3, GFAP, PEX16, FH, DHFR, MTOR, ITGB2, CGA, POGZ, CRH, AIP, GPT, TAC1, ZFPM2, SHH, CYP1B1, AGTR1, EEF1A2, BCHE, HIRA, TGFB1, HSD11B1, NPPA, CSTB, MYO7A, TACR3, LIFR, GJB2, ERBB4, FCGR2A, FASLG, SHBG, ADA, CSF1R, AHI1, GC, CRYAA, PREP, PKD2, CASP3, SERPINE1, MT-ND6, KL, SIX3, DNM1, POMC, HNMT, FOS, PDGFRB, BACE1, SUFU, GRM2, HCFC1, BRCA2, RPS6KA3, SOX2, MAPK8, DES, GLA, ADCY10, NEXMIF, CDKN2B, MAP2K1, DNMT1, IL3, HMBS, MMP2, SLC12A3, KIF7, STAG2, OPRM1, FAM20C, TUSC3, CSF2, ADM, FGF2, VWF, SLC17A5, C4A, GTF2I, PLA2G6, WT1, CYP2C19, SNAP25, SOS1, PEX10, CD40LG, GNAS, LMX1B, EIF2B5, DISC1, PGR, NCAM1, ALG9, PSEN1, IRF5, MTRR, KIAA0586, GNAI2, VDR, GBA1, RETN, ATP7A, ESR2, CACNG2, HLA-DRB1, ADCYAP1, NR1H2, ALG13, CSF3, AKT3, TH, CDKN1B, PIK3C2A, ATP2A2, NGF, IL2, OGG1, PRF1, GRIN2A, HSD17B4, FMR1, SLC1A3, TMEM67, TNNI3, CRY1, CST3, CCL3, GNRHR, IFNA1, ATXN3, CCK, GSTM1, KIF1A, SCN2A, ATP1A3, MT-ND4, ACSL4, LPL, MAPK14, TLR9, APP, AFF2, APTX, GZMB, XBP1, ATP6V0A2, PRNP, PTCHD1, ABCC9, DNMT3B, PEX6, FADS2, L1CAM, KCNN3, ADRA2A, AVP, ITIH3, HSPA5, GNAQ, TCF20, MT-ATP6, TNFRSF1B, KCNQ3, COL11A2, MFN2, CRP, RAD51, SCN8A, IFT140, SOD2, IFNA2, ATM, TF, LIF, APC, SLC1A2, PIK3R2, GABRG2, SYNE1, IAPP, ADRB2, SIRT1, PDGFB, TSC2, ALMS1, HSPA4, ARID1B, MBP, ERCC6, PON1, PSAT1, HARS1, ARSB, SEMA3A, NTRK3, SYNJ1, HTR2A, NR1D1, MYH7, FOXL2, MIF, FGFR2, PTPRC, ATP1A2, ANOS1, C9orf72, FOXP3, CAT, APOE, ZNF804A, CTCF, KISS1R, CTLA4, PINK1, NSD1, TLR4, NPAS2, EIF2AK3, PIK3CA, NODAL, TRPV4, IL18R1, PAK3, SHOX, GNRH1, KIT, GNB3, COL6A2, DRD3, PAX6, AVPR1B, KMT2A, FAT4, PTEN, KCNH2, BGLAP, ELN, NLGN3, NOS1, CRY2, COL7A1, PEX14, CCR5, CYP21A2, PTCH1, BCL2, RUNX1, TEF, TOR1A, ENG, PSAP, FCGR3B, SLC6A2, CYP2D6, PER2, LAMP1, PRKCD, CXCR4, LRP1, SPAST, HDAC6, DSP, SLC2A1, POMGNT1, PRKACA, GCH1, EPM2A, STX1A, HSPA1A, MT-CYB, CLCN4, NRG1, ABCA1, CFH, DYRK1A, ABCC8, PYY, SMAD3, KCNQ1, AKR1A1, CLU, SOX10, LRRK2, PIK3R1, DICER1, HCN1, IL12B, CD14, PROKR2, GPR50, TACR2, FCGR3A, IL10, VCL, CAMK2G, NOD2, NOTCH1, PRRT2, PCLO, STAT1, TSC1, TIMELESS, CDK5, NF1, KAT6B, MT-CO3, MAF, IGF2, KITLG, PLOD1, RPGRIP1, HLA-DQA1, MAP3K7, HMGCR, IL2RB, SPR, HLA-B, PARK7, ALB, EPO, ACOX1, CBL, CDKN1A, CREB1, DRD5, ADAM17, RERE, GABBR1, AKT1, HNF1B, GRN, IL15, VIPR2, ADAM10, TP63, MMP1, MAOB, ZBTB20, SMARCA4, ASXL1, SRSF2, GAP43, TACR1, RPS27A, PDYN, HTT, TPO, INS, KCNA1, MLH1, STAT4, CNP, ADORA2A, TNFRSF1A, CCND1, PLCG1, AR, SST, MAOA, PRKAR1A, PIGA, ELP4, GABRA2, HLA-C, PTH, PEX19, TFAP2A, DMPK, CACNA1G, JAG1, REV3L, SQSTM1, PRKG1, DDC, NAGLU, FGFR1, FOXG1, GATA4, SIN3A, WDR35, MEN1, APOH, SOST, CTSD, TGFB3, SLC1A4, FLNA, GP1BB, TMEM216, NR3C2, MUSK, MOG, COL2A1, PAX3, GSN, DCANP1, TRH, MAPT, COL1A1, TNFAIP3, BDNF, CHRNG, GLUL, CD28, CYP2B6, PRODH, PDCD1, FTL, ICAM1, CAMP, GRIA3, PSEN2, RET, PPARGC1A, PANK2, CD19, GUSB, GAD2, HTR2B, STXBP1, DDX3X, PPBP, NBN, PHF21A, ACTG1, ABCB7, DNMT3A, ACE, WFS1, PLA2G4A, TCOF1, LBR, OCRL, XK, AMH, MTHFR, CD80, SMC3, PEX3, JUN, PROM1, MMP9, ADIPOQ, BUB1B, AQP4, USP8, PPARG, ADNP, MAP2K2, CD4, IFNG, HSP90AA1, FGFR3, HBB, DRD4, DNAH8, GTF2IRD1, MBD5, RUNX2, CALCA, CSF1, PTH1R, EXT2, ZIC2, CCL2, FOXP2, NOTCH3, TREX1, CHRM2, CASK, SLC25A24, VPS13A, USH1C, NGFR, ENO2, BRAT1, PAFAH1B1, CYP1A2, PVALB, PITX2, BCR, DAOA, ABCC6, FOXC1, PRKDC, CD34, BMAL1, NQO1, AFP, PEX11B, HTR3A, DRD1, GRIA2, SYN1, RELN, GATA1, OPRK1, PF4, KNG1, TPH1, MECP2, SETD5, ADA2, SNRPN, POR, COMT, MAG
Column: ms9-86-172-s001.xlsx-Table_S4-Table_S4_Depression-related_targets_from_GeneCards
Caption: SUPPLEMENTARY MATERIAL

Genes (137): CASP3, NOS2, LRRK2, ALDH2, PIK3R1, EGFR, CYP1A2, HTR2B, EZR, DYRK1A, TYR, EDNRA, ADA, CHRNA7, GRM2, GRM5, CYP19A1, MMP7, FGF2, PPARG, HSD11B1, HRAS, IGF1R, GUSB, TLR9, SLC6A4, SCN9A, VEGFA, SHBG, ADRA2A, PIK3CA, CD38, SLC6A3, ESR2, OPRK1, MMP1, BACE1, ADORA1, DNM1, OPRD1, FGFR1, AGTR1, CYP2C9, HTR2A, DRD2, GBA1, MMP2, SELP, PON1, SCN5A, PSEN1, PRKCG, HTR2C, CYP3A4, MAPT, ADAM17, IL2, CHRM2, RAF1, PRKCD, KIT, BRAF, ADORA2A, HTR7, CNR1, ACHE, MAPK14, MIF, GSK3B, PRKCA, HSP90AA1, ABL1, AKT1, PPARA, CSF1R, GAPDH, CYP1B1, MAPK1, OXTR, DRD4, GABRB3, P2RX7, HDAC9, GABRG2, EIF2AK3, MAPK8, ESR1, SERPINE1, PREP, NR3C2, TTR, EP300, SRC, PARP1, RET, PER2, F2, GABRA5, PSEN2, CNR2, PDE4D, VCP, GABRA1, STAT1, MTOR, GABRA2, TERT, PRKDC, AVPR1A, BMP4, RPS6KA3, F3, DNMT1, HSP90B1, MAOB, BCL2, MAP3K7, MPO, TNF, ABCB1, IGFBP3, MAOA, PTGS2, PLA2G2A, CDK5, ADRB2, HMGCR, HSPA5, MMP9, NTRK1, BCHE, OPRM1, SLC6A2, AKR1A1, ALOX5, APP, MAP2K1
Column: ms9-86-172-s001.xlsx-Table_S5-Table_S5_The_intersection_between_412_potential_compound-related_targets_and_1061_depression-related_targets
Caption: SUPPLEMENTARY MATERIAL

Paper: PMC10783272
